Paper: PMC4993196
Source: Rummagene, which extracts columns of genes from supplementary tables. Genes are given as human symbols even where the study used another organism, and not in the table's order.

Column: v1.xml-Table_1-Symbol
Genes (93): ADA2, ADIPOR1, ADIPOR2, ADORA1, ADORA3, AGTR2, AHR, AMPD2, AMPD3, APOE, C3, CACNA1B, CASP3, CCL2, CCL3, CDH1, CHRNA7, CLDN1, CLDN3, CLDN5, CSF2, CTNNB1, ENTPD1, ENTPD2, ENTPD3, FOXP3, GFAP, GUSB, HGF, HMOX1, HP, IFNG, IGFBP5, IL10, IL13, IL17A, IL22, IL23A, IL2RA, IL33, IL4, IL5, IL6, KCNE1, NADSYN1, NMNAT1, NMRK1, NOS2, NT5E, OCLN, P2RX1, P2RX2, P2RX3, P2RX4, P2RX5, P2RX7, P2RY1, P2RY11, P2RY12, P2RY13, P2RY14, P2RY2, P2RY4, P2RY6, PANX1, PDE4B, PDGFRA, PIGR, PLAT, PRKACA, PSMC3, RBP1, RELA, RELB, S100B, SNAP25, SOCS3, SOD2, STAT3, STX1A, SYP, SYT1, SYT2, TACR1, TBX21, TGFB1, TPH1, TPH2, TRPA1, TRPV1, USO1, VDR, VSNL1

Column: v1.xml-Table_1-Source
Genes (105): ADA, ADA2, ADIPOR1, ADIPOR2, ADORA1, ADORA3, AGTR1, AGTR2, AHR, AMPD2, AMPD3, APOE, C3, CACNA1B, CASP3, CCL2, CCL3, CDH1, CHRNA7, CLDN1, CLDN3, CLDN5, CSF2, CTNNB1, CXCL10, CXCL2, CXCL8, DPP4, ENTPD1, ENTPD2, ENTPD3, FOXP3, GATA3, GFAP, GUSB, HGF, HMOX1, HP, IFNG, IGFBP5, IL10, IL12A, IL13, IL17A, IL1B, IL1RN, IL22, IL23A, IL2RA, IL33, IL4, IL5, IL6, KCNE1, NADSYN1, NMNAT1, NMRK1, NOS2, NT5E, OCLN, P2RX1, P2RX2, P2RX3, P2RX4, P2RX5, P2RX7, P2RY1, P2RY11, P2RY12, P2RY13, P2RY14, P2RY2, P2RY4, P2RY6, PANX1, PDE4B, PDGFRA, PIGR, PLAT, PRKACA, PRKCE, PSMC3, RBP1, RELA, RELB, S100B, SNAP25, SOCS3, SOD2, STAT3, STX1A, SYP, SYT1, SYT2, TACR1, TBX21, TGFB1, TNF, TPH1, TPH2, TRPA1, TRPV1, USO1, VDR, VSNL1

Column: v1.xml-Table_2-Purine_gene
Genes (6): AMPD3, ENTPD2, ENTPD3, P2RX7, P2RY1, P2RY6
